Paper: PMC7028038
Gene lists read by software from the paper's tables and supplementary files (Rummagene). Names were converted to human gene symbols, whatever the organism studied; row order is not kept.

Column: DDR-81-102-s001.docx-0-Gene
Caption: an initial selection of 69 SNPs located in or near 50 different genes (Supplementary **Table 1**)  Supplementary Table 1 The additional file 1 includes a Table with the SNPs of interest selected for this study, the SNP available, the corresponding chromosome and gene, the major and minor allele, the estimated minor allele frequency and reference(s) for the SNP. The Table also includes a comment on whether the SNP was included in the analysis or, if it was excluded, the reason for exclusion  Click here for additional data file
Genes (25): ABCB1, AK8, ANKRD27, ARVCF, BDNF, COMT, CYP1A2, CYP2C19, CYP2D6, DMRT1, ENOX1, ESRRG, FKBP5, GMPR, GRIK4, HTR1A, HTR1B, HTR2A, HTR3A, HTR6, IL11, ITGA11, KCNH5, MTHFR, MYO10
